Paper: PMC3687013
Gene lists read by software from the paper's tables and supplementary files (Rummagene). Names were converted to human gene symbols, whatever the organism studied; row order is not kept.

Column: v1.xml-Table_2-Gene
Genes (9): TIMP3 ACTB DAPK1 EDNRB CCNA1 MGMT CDKN2A DCC HOXA9
